Paper: PMC12100477
Source: Rummagene, which extracts columns of genes from supplementary tables. Genes are given as human symbols even where the study used another organism, and not in the table's order.

Column: msaf100.nxml-Table_1-Gene; msaf100.nxml-Table_7-Unnamed_0
Genes (27): BRCC3, CNTD1, DMC1, HORMAD1, HORMAD2, IHO1, MCMDC2, MEI4, MEIOB, MLH1, MLH3, MRE11, MSH4, MSH5, RAD21L1, RAD50, RAD51, REC114, REC8, RNF212, SHOC1, SPATA22, SPO11, SYCP1, SYCP2, TEX11, TEX12

Column: msaf100.nxml-Table_3-Gene
Genes (5): BRCC3, DMC1, IHO1, RAD50, RNF212

Column: msaf100.nxml-Table_4-Gene
Genes (19): BMI1, CCNA2, CCNB1, CCND1, CCND2, DHH, EN1, EN2, FOXM1, GLI1, GLI2, GLI3, IGF2, IHH, MYCN, PTCH1, SHH, SMO, SUFU

Column: msaf100.nxml-Table_6-Unnamed_0
Genes (16): BRCC3, HFM1, IHO1, MCMDC2, MEI4, MEIOB, MRE11, RAD21L1, RAD50, RAD51, REC114, RNF212, SPATA22, SYCP1, TEX11, TEX12

Column: msaf100.nxml-Table_8-Unnamed_0
Genes (26): BRCC3, CNTD1, DMC1, HORMAD1, HORMAD2, IHO1, MCMDC2, MEI4, MEIOB, MLH1, MLH3, MRE11, MSH4, MSH5, RAD21L1, RAD50, RAD51, REC114, REC8, RNF212, SHOC1, SPATA22, SPO11, SYCP1, SYCP2, TEX11
